Source: Rummagene, which extracts columns of genes from supplementary tables. Genes are given as human symbols even where the study used another organism, and not in the table's order.

Genes (154): ABL1 ABL2 ACVR1B AKT1 AKT2 ALK AMER1 APC AR ARAF ARFRP1 ARID1A ARID1B ARID2 ASXL1 ATM AURKB AXIN1 AXL BAP1 BARD1 BCL6 BCORL1 BLM BRAF BRCA1 BRCA2 BRD4 CCND2 CCNE1 CD274 CD79A CDK12 CDK4 CDK6 CDKN1B CDKN2A CDKN2B CEBPA CHD2 CHD4 CIC CSF1R CTNNB1 DOT1L EGFR EP300 EPHB1 ERBB2 ERBB3 ERBB4 ERG ESR1 FANCA FANCD2 FANCF FANCG FAT1 FGF10 FGF23 FGF6 FGFR1 FGFR2 FGFR4 FLCN FLT1 FLT3 FOXP1 GATA2 GATA6 GLI1 GNAS GRM3 GSK3B IDH2 IGF1R IKZF1 INHBA IRS2 JAK1 JAK2 JAK3 KAT6A KDM5A KDM6A KEL KIT KLHL6 KMT2C KMT2D KRAS LRP1B MAGI2 MAP2K4 MAP3K1 MCL1 MDM2 MET MPL MSH6 MTOR MYC NF1 NOTCH1 NOTCH2 NOTCH3 NTRK1 NTRK3 PALB2 PAX5 PBRM1 PDGFRA PDGFRB PIK3C2B PIK3CA PIK3CG PLCG2 POLD1 POLE PPP2R1A PREX2 PRKDC PTEN RAF1 RANBP2 RB1 RHOA RICTOR RNF43 ROS1 RPTOR RUNX1T1 SDHA SDHC SETD2 SF3B1 SMAD3 SMAD4 SMARCA4 SNCAIP SPEN SPTA1 STAG2 STK11 TAF1 TBX3 TET2 TGFBR2 TNFAIP3 TP53 TSC1 TSC2 ZBTB2 ZNF703
Column: oncotarget-08-83446-s002.xlsx-Table_S2-MARKER
Caption: or no detectable disease due to distal pancreatectomy or Whipple procedure (Table 1 and **Table S1**)

Genes (315): ABL2 ACVR1B ADGRA2 AKT1 AKT2 AKT3 ALK AMER1 APC AR ARAF ARFRP1 ARID1A ARID1B ARID2 ASXL1 ATM ATR ATRX AURKA AURKB AXIN1 AXL BAP1 BARD1 BCL2 BCL2L1 BCL2L2 BCOR BCORL1 BCR BLM BRAF BRCA1 BRCA2 BRD4 BRIP1 BTG1 BTK CARD11 CBFB CBL CCN6 CCND1 CCND2 CCND3 CCNE1 CD274 CD79A CD79B CDH1 CDK12 CDK4 CDK6 CDK8 CDKN1A CDKN1B CDKN2A CDKN2B CDKN2C CEBPA CHD2 CHD4 CHEK1 CHEK2 CIC CREBBP CRKL CRLF2 CSF1R CTCF CTNNA1 CTNNB1 CUL3 CYLD DAXX DDR2 DICER1 DNMT3A DOT1L EGFR EMSY EP300 EPHA3 EPHA5 EPHA7 EPHB1 ERBB2 ERBB3 ERBB4 ERG ERRFI1 ESR1 ETV1 ETV4 ETV5 ETV6 EZH2 FANCA FANCC FANCD2 FANCE FANCF FANCG FANCL FAS FAT1 FBXW7 FGF10 FGF14 FGF19 FGF23 FGF3 FGF4 FGF6 FGFR1 FGFR2 FGFR3 FGFR4 FH FLCN FLT1 FLT4 FOXL2 FOXP1 FRS2 FUBP1 GABRA6 GATA1 GATA2 GATA3 GATA4 GATA6 GID4 GLI1 GNA11 GNA13 GNAQ GNAS GRIN2A GRM3 GSK3B H3-3A HGF HNF1A HRAS HSD3B1 HSP90AA1 IDH1 IDH2 IGF1R IGF2 IKBKE IKZF1 IL7R INHBA INPP4B IRF2 IRF4 IRS2 JAK1 JAK2 JAK3 JUN KAT6A KDM5A KDM5C KDM6A KDR KEAP1 KEL KIT KLHL6 KMT2A KMT2C KMT2D KRAS LMO1 LRP1B LYN LZTR1 MAGI2 MAP2K1 MAP2K2 MAP2K4 MAP3K1 MCL1 MDM2 MDM4 MED12 MEF2B MEN1 MET MITF MLH1 MPL MRE11 MSH2 MSH6 MTOR MUTYH MYB MYC MYCL MYCN MYD88 NF1 NF2 NFE2L2 NFKBIA NKX2-1 NOTCH1 NOTCH2 NOTCH3 NPM1 NRAS NSD1 NTRK1 NTRK2 NTRK3 NUP93 PAK3 PALB2 PAX5 PBRM1 PDCD1LG2 PDGFRA PDGFRB PDK1 PIK3C2B PIK3CA PIK3CB PIK3CG PIK3R1 PIK3R2 PLCG2 PMS2 POLD1 POLE PPP2R1A PRDM1 PREX2 PRKAR1A PRKCI PRKDC PRKN PRSS8 PTCH1 PTEN PTPN11 QKI RAC1 RAD50 RAD51 RAF1 RANBP2 RARA RB1 RBM10 RET RNF43 ROS1 RPTOR RUNX1 RUNX1T1 SDHA SDHB SDHC SDHD SETD2 SF3B1 SLIT2 SMAD2 SMAD3 SMAD4 SMARCA4 SMARCB1 SMO SNCAIP SOCS1 SOX10 SOX2 SOX9 SPEN SPOP SPTA1 SRC STAG2 STAT3 STAT4 STK11 SUFU SYK TAF1 TENT5C TERT TET2 TGFBR2 TMPRSS2 TNFAIP3 TNFRSF14 TOP1 TOP2A TP53 TSC1 TSC2 TSHR U2AF1 VEGFA VHL WT1 XPO1 ZBTB2 ZNF217 ZNF703
Column: oncotarget-08-83446-s002.xlsx-Table_S3A_FM_Genes-ABL1
Caption: or no detectable disease due to distal pancreatectomy or Whipple procedure (Table 1 and **Table S1**)

Genes (68): AKT1 ALK APC AR ARAF ARID1A ATM BRAF BRCA1 BRCA2 CCND1 CCND2 CCNE1 CDH1 CDK4 CDK6 CDKN2A CDKN2B CTNNB1 EGFR ERBB2 ESR1 EZH2 FBXW7 FGFR1 FGFR2 FGFR3 GATA3 GNA11 GNAQ GNAS HNF1A HRAS IDH1 IDH2 JAK2 JAK3 KIT KRAS MAP2K1 MAP2K2 MET MLH1 MPL MYC NF1 NFE2L2 NOTCH1 NPM1 NRAS NTRK1 PDGFRA PIK3CA PTEN PTPN11 RAF1 RET RHEB RHOA RIT1 ROS1 SMAD4 SMO SRC STK11 TERT TP53 VHL
Column: oncotarget-08-83446-s002.xlsx-Table_S3B_Guardant_Genes-Genes
Caption: or no detectable disease due to distal pancreatectomy or Whipple procedure (Table 1 and **Table S1**)

Genes (49): AKT1 ALK APC ATM BRAF CDH1 CDKN2A CSF1R CTNNB1 EGFR ERBB2 ERBB4 EZH2 FBXW7 FGFR1 FGFR2 FGFR3 FLT3 GNA11 GNAQ GNAS HNF1A HRAS IDH1 IDH2 JAK2 JAK3 KDR KIT KRAS MET MLH1 MPL NOTCH1 NPM1 NRAS PDGFRA PIK3CA PTEN PTPN11 RB1 RET SMAD4 SMARCB1 SMO SRC STK11 TP53 VHL
Column: oncotarget-08-83446-s002.xlsx-Table_S3C_Cynvenio_Genes-ABL1
Caption: or no detectable disease due to distal pancreatectomy or Whipple procedure (Table 1 and **Table S1**)

Paper: PMC5663527
